Paper: PMC11928670
Gene lists read by software from the paper's tables and supplementary files (Rummagene). Names were converted to human gene symbols, whatever the organism studied; row order is not kept.

Column: 41525_2025_Article_472.nxml-Table_3-Gene
Genes (5): COL3A1, FBN1, MYLK, SMAD3, TGFB2
